Gene lists read by software from the paper's tables and supplementary files (Rummagene). Names were converted to human gene symbols, whatever the organism studied; row order is not kept.

Genes (11): BRAF EGFR ERBB2 FGFR1 HRAS KRAS MET NRAS PDGFRA PIK3CA PTEN
Column: oncotarget-08-93567.nxml--Unnamed_0

Paper: PMC5706819
